Paper: PMC7426912
Gene lists read by software from the paper's tables and supplementary files (Rummagene). Names were converted to human gene symbols, whatever the organism studied; row order is not kept.

Column: 41598_2020_Article_70583.nxml--Gene_symbol
Caption: We used Ensembl REST API (Version 11.0)**3**  Phenotypes associated with the 32 most frequently selected genes by DRPT as obtained from Ensembl REST API (Version 11.0)36CWF19L1FCER2MMP2PPP1CBRPL23AP32ZNF624REG1BTFRCFAM118ACFHR2KRT8PRELID1ZNF92ABHD2C16orf89CAB39LSPATC1LDUOXA2MESP1MAML3PITX2DMTNASF1BPGFBEX4ODF1PTGR1ZNF35LIPFSLC25A13BARX2C2orf42
Genes (31): LIPF, PGF, KRT8, SLC25A13, PTGR1, FCER2, BEX4, PRELID1, CAB39L, SIRAL2, TFRC, CWF19L1, BARX2, MAML3, REG1B, CFHR2, SPATC1L, MMP2, ZNF624, C2orf42, MESP1, ZNF92, DMTN, ABHD2, C16orf89, PPP1CB, PITX2, ASF1B, ODF1, DUOXA2, ZNF35
